Source: Rummagene, which extracts columns of genes from supplementary tables. Genes are given as human symbols even where the study used another organism, and not in the table's order.

Genes (6): GCLC, GCLM, HMOX1, NFKBIA, RPL27, SDHA
Column: ol-11-06-3660.nxml--Gene
Caption: according to the manufacturer's protocol. RT-qPCR was conducted with the primer sets presented in **Table II**  List of the primers used for reverse transcription-quantitative polymerase chain reaction analysisSDHAForwardReverseRPL27NRF2GCLMGCLCHO-1NFKBIA

Paper: PMC4887909
